Paper: PMC7216965
Gene lists read by software from the paper's tables and supplementary files (Rummagene). Names were converted to human gene symbols, whatever the organism studied; row order is not kept.

Column: PATH-250-420-s005.xlsx-Edges-Unnamed_1; PATH-250-420-s005.xlsx-Vertices-Table_6_General_imune_genes_categories
Caption: represents the number of genes assigned to a given immune category (supplementary material, Tables **S2**)  Table S2. Immune categories for supervised network analysis  Click here for additional data file
Genes (152): ALCAM ANXA1 ARG2 ATM BATF BID BLNK C1QA C1QB C1S CASP1 CASP3 CASP8 CCL20 CCL22 CCL24 CCL3 CCL4 CCL5 CCR1 CCR2 CCR4 CCR5 CCRL2 CD2 CD209 CD247 CD27 CD28 CD38 CD3E CD3G CD48 CD5 CD53 CD7 CD74 CD84 CD86 CD8A CD8B CD9 CLEC4A CSF2RB CTSW CXCL10 CXCL11 CXCL2 CXCL8 CXCL9 CXCR3 CXCR6 DPP4 EGR2 EOMES FCGR3A FLT3 FPR2 GATA3 GZMA GZMB GZMH GZMK HAVCR2 HLA-B HLA-C HLA-DMB HLA-DOB HLA-DPA1 HLA-DQA1 HLA-DQB1 HLA-DRA ICAM3 ICOS IDO1 IFNAR1 IFNAR2 IFNG IL10RA IL12RB1 IL13RA1 IL15 IL15RA IL18R1 IL1B IL1R2 IL21R IL24 IL27 IL2RB IL2RG IL32 IL6 IL7 IRF1 IRF8 ISG20 ITGA1 ITGA2 ITGA4 ITGA6 ITGAL ITGB3 ITK KIR3DL1 LAG3 LCK LCP1 LGALS3 LILRB1 LILRB2 LRRN3 LTA LY9 LYN MAF MEFV MR1 NCF4 NFATC2 NLRC5 NOD2 NRP1 PDCD1 PECAM1 PLA2G6 PRF1 PRG2 PSMB8 PSMB9 PTGS2 PTPRC RUNX1 SH2D1A SLAMF1 SLAMF6 SPN STAT1 TBX21 TIGIT TLR7 TLR8 TNFRSF11B TNFRSF18 TNFRSF1B TNFRSF9 TNFSF10 TNFSF13B TNFSF14 TNFSF15 TRAF3 ZAP70

Column: PATH-250-420-s004.xlsx-Combined_Immune_Categories-Unnamed_1
Caption: a custom‐built leukocyte functional immune response network collated by literature review (supplementary material, Table **S1**)  Table S1. Immune categories combined from the nCounter PanCancer immune profiling gene set with a literature review  Click here for additional data file
Genes (169): ALCAM ANXA1 ARG2 ATG12 ATM BATF BID BLNK C1QA C1QB C1S CASP1 CASP10 CASP3 CASP8 CCL20 CCL22 CCL24 CCL3 CCL4 CCL5 CCR1 CCR2 CCR4 CCR5 CCRL2 CD2 CD209 CD247 CD27 CD28 CD38 CD3D CD3E CD3G CD48 CD5 CD53 CD7 CD74 CD84 CD86 CD8A CD8B CD9 CD96 CLEC4A CREB5 CSF2RB CTSW CXCL10 CXCL11 CXCL2 CXCL8 CXCL9 CXCR3 CXCR6 CYBB DPP4 EGR2 EOMES FCGR1A FCGR3A FLT3 FPR2 GATA3 GZMA GZMB GZMH GZMK HAVCR2 HLA-B HLA-C HLA-DMB HLA-DOB HLA-DPA1 HLA-DQA1 HLA-DQB1 HLA-DRA HMGB1 ICAM3 ICOS IDO1 IFNAR1 IFNAR2 IFNG IL10RA IL12RB1 IL13RA1 IL15 IL15RA IL18R1 IL1B IL1R2 IL21R IL24 IL27 IL2RB IL2RG IL32 IL6 IL7 IRF1 IRF8 ISG20 ITGA1 ITGA2 ITGA4 ITGA6 ITGAL ITGB3 ITK JAML KIR3DL1 LAG3 LCK LCP1 LGALS3 LIF LILRB1 LILRB2 LRRN3 LTA LY9 LYN MAF MAP2K1 MEFV MR1 MSR1 NCF4 NEFL NFATC2 NLRC5 NOD2 NRP1 NUP107 OCA2 PDCD1 PECAM1 PLA2G6 POU2AF1 PRF1 PRG2 PSMB8 PSMB9 PTGS2 PTPRC RUNX1 SH2D1A SLAMF1 SLAMF6 SPN STAT1 TBX21 TIGIT TLR7 TLR8 TNFRSF11B TNFRSF18 TNFRSF1B TNFRSF9 TNFSF10 TNFSF13B TNFSF14 TNFSF15 TRAF3 ULBP2 ZAP70

Column: PATH-250-420-s004.xlsx-Combined_Immune_Categories-Unnamed_2
Genes (22): ALCAM CD209 CD48 CD9 DPP4 FCGR1A ICAM3 ICOS IL2RB ITGA1 ITGA6 ITGB3 LAG3 LTA MAP2K1 NFATC2 NOD2 PTPRC SPN TNFRSF18 TNFRSF9 TNFSF13B

Column: PATH-250-420-s006.xlsx-Edges-Unnamed_1; PATH-250-420-s006.xlsx-Vertices-Unnamed_0
Caption: number of genes assigned to a given immune category (supplementary material, Tables S2 and **S3**)  Table S3. Leukocyte immune response categories  Click here for additional data file
Genes (137): ALCAM ANXA1 ARG2 ATM BATF BID C1QA C1QB C1S CASP1 CASP3 CCL20 CCL22 CCL24 CCL4 CCL5 CCR1 CCR2 CCR4 CCR5 CCRL2 CD2 CD209 CD247 CD27 CD28 CD38 CD3D CD3E CD3G CD48 CD5 CD53 CD7 CD74 CD84 CD86 CD8A CD8B CD9 CREB5 CSF2RB CTSW CXCL11 CXCL8 CXCL9 CXCR3 DPP4 EGR2 EOMES FCGR3A FLT3 FPR2 GATA3 GZMA GZMB GZMH GZMK HAVCR2 HLA-B HLA-C HLA-DRA HMGB1 ICAM3 ICOS IDO1 IFNAR1 IFNAR2 IFNG IL10RA IL12RB1 IL15 IL15RA IL1R2 IL21R IL24 IL2RB IL2RG IL32 IL6 IL7 IRF8 ISG20 ITGA1 ITGA2 ITGA4 ITGA6 ITGAL ITGB3 ITK KIR3DL1 LAG3 LCK LCP1 LGALS3 LIF LILRB1 LILRB2 LRRN3 LTA LY9 LYN MAF MAP2K1 MEFV MR1 MSR1 NEFL NFATC2 NLRC5 NOD2 NRP1 NUP107 PDCD1 PECAM1 PLA2G6 PRF1 PRG2 PTGS2 RUNX1 SH2D1A SLAMF1 SLAMF6 SPN TBX21 TIGIT TLR7 TLR8 TNFRSF11B TNFRSF18 TNFRSF1B TNFRSF9 TNFSF10 TNFSF13B TNFSF15 TRAF3 ZAP70

Column: PATH-250-420-s014.xlsx-Chr3_only_corr_surviv_significa-Table_S11_List_of_Kaplan_Meier_survival_test_scores_and_P_values_in_the_context_of_Chr3_copy_number_variation
Caption: immune genes, all significantly associated with patient survival (Figure 1C and supplementary material, Table **S11**)  Table S11. List of Kaplan–Meier survival test scores and P values in the context of Chr3 copy number variation  Click here for additional data file
Genes (64): APP BAX BIRC5 BMI1 BST1 C1R C4B C8G CARD11 CCL28 CD6 CD70 CD79B CD83 CDH1 CDKN1A CEBPB CTSH CTSL CXCR4 ENTPD1 ETS1 FEZ1 FN1 GNLY HCK HLA-A HLA-DMA HLA-E IFI27 IFITM1 IL11 IL12RB2 IL1RAP IRAK1 IRF5 ISG15 ITGA5 ITGAX KIT LTBR LTK LY96 MAPK1 MX1 NFATC4 NT5E PLA2G1B PSEN1 RORC RPS6 SMAD2 SPP1 SSX1 ST6GAL1 STAT3 TAP1 THY1 TLR1 TLR4 TLR5 TNFRSF11A TNFRSF12A TNFRSF8

Column: PATH-250-420-s011.xlsx-BAP1_only_corr_surv_significant-Table_S8_List_of_Kaplan-Meier_survival_test_scores_and_P_values_in_the_context_of_BAP1_loss
Caption: BAP1 expression were significantly associated with improved survival (Figure 1C and supplementary material, Table **S8**)  Table S8. List of Kaplan–Meier survival test scores and P values in the context of BAP1 loss  Click here for additional data file
Genes (183): ALCAM ANP32B ANXA1 ARG2 ATG12 ATM BATF BID BLNK C1QA C1QB C1S CASP1 CASP10 CASP3 CASP8 CCL20 CCL22 CCL24 CCL3 CCL4 CCL5 CCND3 CCR1 CCR2 CCR4 CCR5 CCRL2 CD2 CD209 CD247 CD27 CD28 CD38 CD3D CD3E CD3G CD44 CD48 CD5 CD53 CD7 CD74 CD84 CD86 CD8A CD8B CD9 CD96 CLEC4A CREB5 CSF2RB CTSW CXCL10 CXCL11 CXCL2 CXCL8 CXCL9 CXCR3 CXCR6 CYBB DPP4 EGR2 EOMES FCGR1A FCGR3A FLT3 FPR2 FYN GATA3 GZMA GZMB GZMH GZMK HAVCR2 HLA-B HLA-C HLA-DMB HLA-DOB HLA-DPA1 HLA-DQA1 HLA-DQB1 HLA-DRA HMGB1 ICAM3 ICOS IDO1 IFNAR1 IFNAR2 IFNG IKBKG IL10RA IL11RA IL12RB1 IL13RA1 IL13RA2 IL15 IL15RA IL18R1 IL1B IL1R2 IL21R IL24 IL27 IL2RB IL2RG IL32 IL6 IL7 IRF1 IRF8 ISG20 ITGA1 ITGA2 ITGA4 ITGA6 ITGAL ITGB3 ITK JAML KIR3DL1 LAG3 LCK LCP1 LGALS3 LIF LILRB1 LILRB2 LRRN3 LTA LY9 LYN MAF MAP2K1 MEFV MICA MR1 MSR1 MST1R NCF4 NEFL NFATC2 NLRC5 NOD2 NRP1 NUP107 PDCD1 PECAM1 PLA2G6 POLR1G POU2AF1 PPARG PRF1 PRG2 PRKCD PSMB8 PSMB9 PTGS2 PTPRC REPS1 RUNX1 SH2D1A SLAMF1 SLAMF6 SPN STAT1 TBX21 TIGIT TLR7 TLR8 TNFRSF11B TNFRSF18 TNFRSF1B TNFRSF9 TNFSF10 TNFSF13 TNFSF13B TNFSF14 TNFSF15 TRAF3 TXNIP ULBP2 ZAP70
